Paper: PMC9747096
Gene lists read by software from the paper's tables and supplementary files (Rummagene). Names were converted to human gene symbols, whatever the organism studied; row order is not kept.

Column: hoac053_supplementary_tables1_5.docx-2-TARGET_PROTEINS
Caption: group with no uterine damage, (iv) sham group, was included as a positive control. **Supplementary Table SI**  Click here for additional data file
Genes (23): IL7, IL13, IL22, CCL5, IL17A, CCL2, LIF, IL2, BDNF, IL27, IL10, IL15, IL5, PIGF, IL9, IL31, IL18, EGF, IL6, IL4, HGF, KITLG, FGF2

Column: hoac053_supplementary_tables1_5.docx-4-TARGET_PROTEINS
Caption: group with no uterine damage, (iv) sham group, was included as a positive control. **Supplementary Table SI**  Click here for additional data file
Genes (16): IL6, IL9, IL10, IL22, IL4, CCL2, IL2, IL5, IL17A, IL27, IL13, IL18, CCL7, CSF2, CCL5, CXCL1
